Gene lists read by software from the paper's tables and supplementary files (Rummagene). Names were converted to human gene symbols, whatever the organism studied; row order is not kept.

Genes (20): CD24, EPCAM, NANOG, FOSL1, VIM, CD44, CDH1, ABCG2, SNAI1, ERBB2, POU5F1, ALDH1A3, MUC1, MKI67, SOX2, SNAI2, ID1, CCNA2, PGR, TWIST1
Column: 12964_2021_746_MOESM5_ESM.docx-2-Gene
Caption: Sweden. Clinical data, such as estrogen receptor (ER status, grade and relapse (Additional file **4**)  Additional file 4. Table S1. Characteristics of breast cancers (n=63) used in PDS secretion experiments. Table S2. Characteristics of breast cancers (n=3) used in PDS mammosphere experiments. Table S3. qPCR primer sequences. Table S4. Correlation table with p-values for SOM groups and pathways

Genes (40): CCL13, LTBR, PI3, CD4, TNFRSF12A, CCL16, CXCL13, CNTN1, EGFR, PDCD1, TFPI, CXCL1, MB, PRTN3, CHI3L1, CXCL16, PON3, DCN, KLK6, CD40, CA9, ADGRG1, GRN, CTSD, TFF3, CPA1, FAS, TIMP4, ADA, GZMA, TNFRSF21, PGLYRP1, CSTB, CXCL10, CCL2, HSPG2, COL1A1, ALCAM, TNFRSF11B, AZU1
Column: 12964_2021_746_MOESM3_ESM.xlsx-Blad1-Proteins; 12964_2021_746_MOESM4_ESM.xlsx-MCF7-Grade_1_2_vs_3; 12964_2021_746_MOESM4_ESM.xlsx-MCF7-Metastasis_in_lymph_node; 12964_2021_746_MOESM4_ESM.xlsx-MCF7-Relapse
Caption: secreted proteins we used self-organizing map (SOM). Three stable MCF7 subgroups were found (SOM1, SOM**2**)  Additional file 2. Correlation table with p-values for all proteins in SOM1, SOM2 and SOM3

Genes (149): CHIT1, IL6R, SELE, PCSK9, COL1A1, PTN, CD5, ITGB2, FABP4, CXCL16, ICOSLG, IL17RA, AXL, IL10, TNFRSF4, IGFBP7, ANGPT1, SPP1, PI3, SELP, TEK, NOS3, CD27, FASLG, MEPE, CASP3, CCL7, CNTN1, TNFSF13B, ADGRG1, TNFSF10, CD4, TNFSF12, IL6, MMP12, DLK1, CCL23, FGF2, CCL16, TFPI, TNFRSF1B, MB, IL4, MPO, CCL22, CXCL11, MMP3, HGF, GRN, CCL17, TREML2, EGFR, HSPG2, BLMH, PLAUR, SCGB3A2, CCL15, TNFRSF14, GZMH, HMOX1, FAS, CPB1, CCL8, CDH5, PECAM1, ADA, TIMP4, CHI3L1, ANPEP, VEGFC, CD244, CCL19, GDF15, CCL20, GZMA, IL18, IL2, TNFRSF21, TNFRSF10C, KLK6, CD28, CD8A, CD274, DCN, AZU1, ICAM2, CXCL1, TNFRSF11B, CXCL13, TRRAP, TNFRSF1A, RETN, PON3, CTSD, PDGFA, CX3CL1, ARG1, KLRD1, CSTB, CXCL9, TNFRSF9, CXCL5, LAMP3, MMP2, IGFBP1, EGF, MMP9, IL13, CD40LG, CTSZ, SFTPD, PDCD1, TNFSF14, PDCD1LG2, PRTN3, CSF1, EPHB4, CCL13, CCL2, TFF3, CD40, CD163, IL1R2, CXCL12, RARRES2, CPA1, CD70, CCL24, GZMB, VEGFA, CD83, TNFRSF12A, LTBR, NCR1, CXCL10, CA9, F11R, PGLYRP1, MMP7, IL1R1, PGF, CCL4, IL7, CRTAM, TNF, ALCAM, IL5, CD93, CCL3
Column: 12964_2021_746_MOESM2_ESM.xlsx-Blad1-Protein_abbreviation
Caption: and analyzed the conditioned media by using the high throughput multiplex PEA. In total, **1**  Additional file 1. Name, abbreviation, secretion location and pathway inclusions for all investigated proteins

Genes (83): TFF3, TNFRSF9, CCL20, CCL17, ICOSLG, TFPI, CD70, HGF, FGF2, PTN, CCL24, MMP12, TEK, IL7, COL1A1, PGF, FAS, CD28, ITGB2, LAMP3, VEGFC, IL10, ADGRG1, CCL16, GZMA, CTSZ, AZU1, IL13, CPB1, TNFSF12, EGF, TNFRSF4, CD4, CX3CL1, CCL19, GZMB, PI3, CXCL1, TNFRSF14, EGFR, TNFSF14, TNFSF13B, CXCL16, CXCL13, CTSD, KLRD1, PCSK9, TNFRSF12A, RARRES2, TNFRSF11B, MMP7, CRTAM, CD40, CSTB, CXCL8, CD83, CXCL9, PGLYRP1, CD5, CXCL11, CA9, GRN, VEGFA, CCL23, CCL3, IL18, LTBR, EPHB4, CXCL5, MPO, TNFSF10, ADA, TNFRSF21, GZMH, PRTN3, DCN, CXCL10, ALCAM, CCL4, HSPG2, AXL, IL4, IL6
Column: 12964_2021_746_MOESM4_ESM.xlsx-231-Grade_1_2_vs_3; 12964_2021_746_MOESM4_ESM.xlsx-231-Metastasis_in_lymph_node; 12964_2021_746_MOESM4_ESM.xlsx-231-Relapse
Caption: and disease relapse (Additional file 4: Table S1 for clinical information and Additional file **3**)  Additional file 3. Correlation table with p-values and q-values (FDR) for all investigated proteins

Paper: PMC8178857
